Paper: PMC12222210 (part 5 of 5)
Source: Rummagene, which extracts columns of genes from supplementary tables. Genes are given as human symbols even where the study used another organism, and not in the table's order.

Column: Table_1.xlsx-S10c-Unnamed_16
Genes (485): SLC30A9 PPARG ZNF804A TMEM131 FRMD6 ZFAND6 P2RY12 IL1RAP ARID4A DMAC1 EPDR1 FBXL17 RIMS2 PRPF40A ITGA9 NOVA1 HDAC9 XPO4 RNF182 STXBP5 STAG1 PRMT6 LRP1B LY86 DEPTOR PIP4K2A PLA2G4A TMTC1 NCOA5 GTF2E2 AP3M1 SLC8A1 ASB3 EDN1 PAG1 ZNF148 EYA3 EPHA3 ORC5 TSPAN2 IMMP2L DAAM1 DRC11 CALB1 SMYD5 RYR2 CDH18 CNTN3 HSD17B4 SUPT3H COA1 ELAVL3 USP45 GPATCH2 DACH1 SEMA6D DYNC2H1 C2orf76 NDFIP2 ALCAM MLLT3 SSTR1 CPS1 PCED1B FARSB MED13L PTPRD DPYD FMN1 GPBP1 CRIM1 FAM135B EPM2A CDC42BPA ITGA1 FSD1L AFG2A SLC41A2 CCSER1 ULK4 TMEM33 JAK2 TPK1 AFF1 NKAIN2 DENND1A FSTL5 ATL3 CALCRL NEGR1 PAFAH1B1 DLGAP1 PCDHA1 TYW1 TRERF1 MRE11 AQR GRIK2 STRN3 CNIH3 CCDC7 ANK2 THRB AGL GRIP1 PRR16 LSAMP PLA1A FOXP2 FIGN ASTN2 METAP1D SLC17A6 CNTNAP2 CSMD1 ATM NOL4 SLC38A11 GOLGA4 DIO2 SPAG9 UBA6 TCERG1 GABRA2 CYP7B1 TRPM7 TJP1 ZBTB20 LRAT ERCC1 MAP3K20 PDS5B ASXL3 SEMA3E PLD1 LRFN5 TRUB2 WRN TBC1D19 EXOC1 SLITRK1 ERC2 NELL1 IPO8 SLC7A11 SLIT2 TNKS PRR13 BBS7 KATNAL1 BMPR2 DNM3 GRID2 CDK14 GBE1 CCDC171 ASCC3 ABCA1 IFI16 CNEP1R1 SLC4A10 DCLK1 NSUN3 TMTC2 REST ZNF98 SPATA13 PHACTR1 POT1 PPM1N TMEM65 FAT4 KCNC2 MC4R RARRES2 SLC25A26 AP3B1 KCNH1 BACH2 EXOSC9 KTN1 COL21A1 GAD1 BRCA1 NR2F2 CHML LPAR1 VMP1 POC5 USP15 PCDHA4 UNC13C ETAA1 MTX2 RPS6KB1 EDEM1 PHACTR2 RALGPS2 CAST DPP6 ROBO1 TMEM59L MTHFD1L FREM1 SLC35F1 LSM8 PRKACB AP1S3 CENPW USP47 MANEA GPHN FSTL4 CNTLN ATXN10 MAML2 IPO11 COPS6 PIK3R1 PIK3CA KLHL1 NEDD9 TRAPPC9 COL11A1 ARHGEF12 PCDH17 RNF103 MYT1L BAZ2B NR3C1 SEMA7A EMCN NF1 GPR158 LMBRD2 ACBD6 CDH12 CLEC14A NFAT5 HNMT ARB2A FUBP3 OSTF1 LMBR1 UFL1 ELP4 COL5A2 LAMA2 RERGL WDR35 TNFAIP6 FHIT XPR1 STK32A SORBS2 CEP120 ERBB4 CWC22 FOCAD NNT SPHK1 ATE1 CWF19L2 SPOCK3 DTNA CYB561 NUDT6 MAN1A1 MAPRE2 FRZB HEXIM1 TANC2 CFH GABRG1 ZWINT BICD1 PICALM SPCS2 AIMP1 TCF12 RBMS3 MINDY2 SLC40A1 ZDHHC4 GUCY1A2 PLCL1 LRRC49 PHF14 ZNF385B CMTM6 SMURF2 PMS2 FBXO11 MGST1 TJP2 TTLL11 KIF16B STX7 HGF ZDHHC6 RIC1 PCDH15 GALK2 GRIN3A ADAMTSL3 MSRB3 KCNH5 NUP214 STK3 GAD2 IKZF2 MIDN RELL2 ZYG11B PLOD2 ACSS3 STIM2 RAB11B CDKAL1 EFNA5 DLG2 OR2L13 RPGRIP1L PDGFC NLGN1 CHD9 VAT1 SCAPER BORCS5 PDCD10 TBC1D32 TMEM38B GSK3B ZNF292 ZNF644 ZNF521 SEL1L3 SDK1 HPSE2 UNC5C AKAP9 PTPRT ADK REV1 ICA1 SULF1 CCDC102B PACRG BCHE UHMK1 ARPP21 HECW1 GPC5 MRPL17 CAND2 SPAG16 RNF115 PSMD14 VPS13A NEO1 REL PPP4R2 TRPS1 CTNNA3 ZNF280D MACROD2 MBD5 SPRED1 MPDZ NCAM2 COQ4 C4orf33 DIAPH1 PCDH9 PRKD1 UMAD1 DPH6 ROBO2 RAP2A COL12A1 NOB1 PRKG1 CXADR FCHO2 CNTNAP4 DDX52 CEP350 TMEM135 ADRA1A DSEL ARHGAP42 COL9A1 QSER1 TSPAN8 SLC35F3 COCH KCNMB2 PLCB1 NRG3 RBBP8 CYGB PLXNA4 AASS MYZAP SNX11 EPHA7 SMARCAD1 KCNJ3 COPB2 ITSN1 NAV3 CD34 TMEM74 CNTN5 RB1 PLCH1 TMX4 LGR4 INTU TRPC4 SRGAP2C SOX5 SEMA3C PRSS23 ATRNL1 MCTP1 ANGPT1 CAVIN1 NME7 CDH2 RNF19A ACTG2 PTGS2 HEATR3 THSD4 MMS22L CORO7 KCNT2 INPP4B GRM1 PCDH18 EXT1 BPTF NAF1 LHPP GPR85 CDC73 TOM1L1 VPS13B IPO7 GABRB2 MAN1A2 UBXN2B PCDH10 EIF2AK3 PCDHA3 CADM2 SUGCT PJA2 SLCO1C1 TOX3 GPC6 URI1 CADPS HSD17B12 DMXL2 TENM3 BICC1 ZDHHC21 ANGPTL4 ZFPM2 NMNAT3 ANGPTL1 MAP2K5 CAPRIN2 SNORC SCAF8 RNF217 CDH8 MDGA2 SLC35F4 SPRTN ACO1 SLC25A40 FNIP1

Column: Table_1.xlsx-S11-Unnamed_1
Genes (96): KDM4B BAZ1A SMARCD3 BCL11B CHD2 CHD3 DPF1 SMARCA5 HELLS CHD1 PRDM12 BRD9 SMARCB1 KDM1A CHD7 INO80 DMRTC2 INO80E DPF2 ACTL6B SETDB2 JARID2 BICRAL ARID4B BCL7A KDM4A RSF1 PHF10 CECR2 ARID1A BRCA1 MTA2 HDAC2 CHD5 SETD7 CHD8 KDM4D BRD7 BEND3 SUV39H2 PIH1D1 MBD3 MTA1 PBRM1 RBBP4 POLE3 GATAD2B BCL11A BAZ1B ARID2 MTA3 CHD4 INO80B DPF3 INO80C MBD2 PRDM5 KDM3A SUV39H1 SMARCA4 CHD9 BCL7C SMARCD2 PRDM8 SMARCA1 GATAD2A SMARCE1 ARID4A BAZ2B SMARCC2 BAZ2A ACTB SMARCD1 SS18 ARID1B RBBP8 ACTL6A RIF1 KDM4C EHMT2 INO80D CHD6 PAX5 SMARCC1 LMNA MECP2 GFI1B RBBP7 MYB EHMT1 BCL7B CHRAC1 SETDB1 BPTF SIRT1 HDAC1

Column: Table_1.xlsx-S11-Unnamed_3
Genes (43): SMARCA4 ARID2 RSF1 SMARCD2 KDM4B SMARCA2 CHD6 MTA2 KDM4D PHF10 PIH1D1 SMARCC1 BAZ1B HELLS ARID4B PRDM5 SMARCB1 CHRAC1 HDAC2 BAZ1A KDM4C CHD3 ACTL6B PBRM1 POLE3 SMARCE1 ARID4A BAZ2A SMARCD3 SMARCD1 KDM1A BICRAL DPF2 DPF3 CHD9 RBBP8 SETD7 ACTL6A KDM3A ARID1B SS18 KDM4A SMARCC2

Column: Table_1.xlsx-S12-Upset_plot_for_SVs_in_retinal_ganglion_associated_genes_identified_in_Gene_Ontology
Genes (5): ALCAM EPHA7 SLIT2 ROBO2 EFNA5

Column: Table_1.xlsx-S13-Unnamed_10
Genes (6): ROBO1 ERBB4 EXT1 RPGRIP1L SLIT2 ROBO2

Column: Table_1.xlsx-S14-Unnamed_1
Genes (8): CDH8 NF1 EXT1 UNC13C NR3C1 GRIK2 GRID2 GRIN3A
